Paper: PMC5875076
Source: Rummagene, which extracts columns of genes from supplementary tables. Genes are given as human symbols even where the study used another organism, and not in the table's order.

Column: ejifcc-18-007.nxml--Gene_name_accord_to_HUGO_nomenclature_committee
Caption: been identified, and those, which have been confirmed by multiple studies, are presented in **Table 2.2**  A list of genes associated with obesity confirmed by 5 or more studies:ADIPOQADRA2AADRA2BADRB1ADRB2ADRB3DRD2LEPLEPRNR3C1PPARGUCP1UCP2UCP3TNFLIPE
Genes (16): NR3C1, UCP2, LEPR, TNF, LEP, ADRA2A, UCP1, ADRB2, ADRB1, ADRB3, UCP3, LIPE, DRD2, PPARG, ADIPOQ, ADRA2B
